Paper: PMC11655061 (part 1 of 2)
Gene lists read by software from the paper's tables and supplementary files (Rummagene). Names were converted to human gene symbols, whatever the organism studied; row order is not kept.

Column: elife-87369-supp2.xlsx-Sheet1-Unnamed_12
Genes (1869): A1BG, A2M, AARS1, ABCB1, ABCC4, ABCE1, ABHD10, ABHD11, ABHD14B, ABHD16A, ABI1, ABLIM1, ABLIM3, ABRACL, ACAD9, ACADM, ACADSB, ACADVL, ACAT2, ACLY, ACO1, ACO2, ACOT1, ACOT7, ACOT9, ACOX1, ACP1, ACSL3, ACSL4, ACSL5, ACSS1, ACTB, ACTBL2, ACTC1, ACTN1, ACTN4, ACTR1A, ACTR2, ACTR3, ADAM10, ADAM9, ADCY3, ADCY6, ADD1, ADD2, ADD3, ADH5, ADPRH, ADRM1, AFG3L2, AFM, AGFG1, AGK, AGPS, AGT, AHCY, AHCYL1, AHSA1, AHSG, AIFM1, AIG1, AK1, AK2, AK3, AKAP19, AKR1B1, AKR7A2, AKT2, ALAD, ALB, ALDH16A1, ALDH1A1, ALDH1L1, ALDH4A1, ALDH6A1, ALDH9A1, ALDOA, ALDOC, ALG5, ALMS1, ALOX12, AMACR, AMBP, AMPD2, ANG, ANK1, ANKRD36B, ANO6, ANOS1, ANPEP, ANXA11, ANXA2, ANXA3, ANXA5, ANXA7, AP1B1, AP1G1, AP1M1, AP1S2, AP2A1, AP2B1, AP2M1, AP2S1, AP3B1, AP3D1, AP3M1, AP3S1, APCS, APEH, APMAP, APOA1, APOA2, APOA4, APOA5, APOB, APOBEC3C, APOBR, APOC1, APOC2, APOC3, APOC4, APOD, APOE, APOF, APOH, APOL1, APOM, APP, APPL2, APRT, AQP1, ARAP1, ARCN1, ARF1, ARF4, ARF5, ARF6, ARFGAP1, ARHGAP1, ARHGAP10, ARHGAP18, ARHGAP21, ARHGAP45, ARHGAP6, ARHGDIA, ARHGDIB, ARHGEF7, ARL6IP5, ARL8A, ARL8B, ARPC1A, ARPC1B, ARPC2, ARPC3, ARPC4, ARPC5, ARRB1, ARRDC1, ASAH1, ASAP1, ASAP2, ASCC3, ASL, ASPN, ATAD3B, ATE1, ATIC, ATL1, ATL3, ATM, ATP1A1, ATP1B3, ATP2A2, ATP2A3, ATP2C1, ATP5F1A, ATP5F1B, ATP5F1D, ATP5IF1, ATP5ME, ATP5MF, ATP5MG, ATP5MK, ATP5PB, ATP5PD, ATP5PF, ATP5PO, ATP6AP1, ATP6AP2, ATP6V0A1, ATP6V0C, ATP6V0D1, ATP6V1A, ATP6V1B2, ATP6V1C1, ATP6V1E1, ATP6V1H, ATP8A1, ATP9B, AZGP1, B2M, B4GALT1, BANF1, BANK1, BASP1, BCAP29, BCAP31, BEGAIN, BET1L, BHMT2, BICD1, BICD2, BID, BIN2, BKGD, BLMH, BLOC1S5, BLVRA, BNIP2, BOLA2, BRK1, BROX, BRWD1, BSDC1, BSG, BTF3L4, BTK, BZW1, C18orf63, C1QA, C1QB, C1QBP, C1QC, C1R, C1RL, C1S, C1orf116, C1orf198, C3, C4A, C4B, C4BPA, C4BPB, C5, C6, C7, C8A, C8B, C8G, C9, CA1, CA13, CA2, CAB39, CACYBP, CAD, CALD1, CALM1, CALML5, CALR, CALU, CAMK1, CAMK2D, CAMP, CAND1, CANX, CAP1, CAPN1, CAPN2, CAPNS1, CAPZA1, CAPZA2, CAPZB, CARD6, CASP14, CASP3, CASP6, CASS4, CAST, CAT, CAVIN2, CBR1, CC2D2B, CCDC47, CCDC6, CCL14, CCL18, CCL5, CCS, CCT2, CCT3, CCT4, CCT5, CCT6A, CCT7, CCT8, CD109, CD14, CD151, CD226, CD2AP, CD36, CD40, CD40LG, CD46, CD47, CD55, CD58, CD59, CD5L, CD63, CD69, CD82, CD84, CD9, CD99, CDC37, CDC42, CDC42BPB, CDC50A, CDH1, CDH5, CDH6, CDS2, CDSN, CDV3, CELF2, CENPE, CEP131, CEP170, CERS2, CETP, CFAP47, CFAP53, CFB, CFD, CFH, CFHR1, CFHR2, CFHR5, CFI, CFL1, CHCHD3, CHGA, CHKB, CHMP2A, CHMP3, CHMP4A, CHMP4B, CHMP6, CHORDC1, CILK1, CISD2, CKAP5, CLASP1, CLASP2, CLCC1, CLDN3, CLDN5, CLEC16A, CLEC1B, CLEC2L, CLEC3B, CLIC1, CLIC4, CLINT1, CLIP1, CLIP2, CLN6, CLTA, CLTB, CLTC, CLU, CMIP, CMPK1, CMTM5, CMTM6, CMYA5, CNDP1, CNDP2, CNN2, CNOT10, CNOT2, CNP, CNPY2, CNST, COA3, COG5, COL6A1, COL6A3, COLEC11, COMT, COPA, COPB1, COPB2, COPE, COPG1, COPG2, COPS2, COPS3, COPS4, COPS5, COPS6, COPS8, COPZ1, CORO1A, CORO1B, CORO1C, COTL1, COX4I1, COX5A, COX5B, COX6B1, COX6C, COX7A2, COX7A2L, COX7B, COXFA4, CP, CPN2, CPT1A, CRACD, CRAT, CRELD1, CRISPLD2, CRKL, CRLF3, CRTAC1, CRYL1, CRYZ, CS, CSE1L, CSK, CSN3, CSNK2A2, CSRP1, CSTA, CSTB, CTDSPL, CTNNB1, CTNND1, CTSA, CTSC, CTSD, CTSG, CTSW, CTTN, CUL2, CUL4A, CXCR4, CYB5B, CYB5R1, CYB5R3, CYC1, CYCS, CYFIP1, CYLC2, CYRIB, DAAM1, DAB2, DAD1, DAPP1, DARS1, DBI, DBN1, DBNL, DBT, DCD, DCTN1, DCTN2, DCTN3, DCTN4, DCXR, DDAH2, DDB1, DDOST, DDT, DDX3Y, DECR1, DEFA3, DENND3, DENR, DERA, DGKG, DHPS, DHRS7, DIABLO, DIAPH1, DLAT, DLD, DLG1, DLGAP4, DLST, DMTN, DNAJA1, DNAJA2, DNAJB1, DNAJB11, DNAJB6, DNAJC12, DNAJC3, DNM1, DNM1L, DNM2, DNM3, DOCK10, DOCK8, DOK1, DOK2, DOK3, DPM1, DPM3, DPP3, DPYD, DPYSL2, DSC1, DSG1, DSP, DSTN, DTD1, DTYMK, DUSP3, DYNC1H1, DYNC1I2, DYNC1LI1, DYNLL1, ECE1, ECH1, ECHS1, ECM1, EEA1, EEF1A1, EEF1B2, EEF1D, EEF1G, EEF2, EFCAB6, EFEMP1, EFHD2, EFNB1, EGF, EHBP1L1, EHD1, EHD3, EHD4, EIF2B1, EIF2S1, EIF2S2, EIF2S3, EIF3A, EIF3B, EIF3I, EIF3J, EIF4A1, EIF4A2, EIF4B, EIF4E, EIF4G1, EIF4G2, EIF4G3, EIF4H, EIF5, EIF5A, EIF5B, ELMOD2, ELOB, ELOC, EMC1, EMC2, EMC8, EMD, EMILIN1, EML2, EML3, EML4, ENDOD1, ENO1, ENO2, ENSA, EPB41, EPB42, EPHX2, EPRS1, EPS15, EPS15L1, ERAP1, ERBIN, ERGIC1, ERLIN2, ERP29, ERP44, ESAM, ESD, ESPN, ESYT1, ESYT2, ETF1, ETFA, ETFB, ETHE1, EXOC3L2, EXOC3L4, EXOC4, EXOC5, F10, F11, F11R, F12, F13A1, F13B, F2, F5, F9, FABP5, FAH, FAM107B, FAM114A2, FAM174A, FAM177A1, FAM234A, FAM89B, FARSA, FARSB, FASN, FBLN1, FCER1G, FCER2, FCGR2C, FCN3, FDPS, FERMT2, FERMT3, FETUB, FGA, FGB, FGD3, FGD4, FGFR1OP2, FGG, FH, FHL1, FHOD1, FILIP1, FIS1, FKBP1A, FKBP2, FKBP3, FKBP5, FLG, FLG2, FLII, FLNA, FLOT1, FLOT2, FLRT2, FN1, FN3K, FNBP1L, FOXM1, FRMD4B, FRYL, FXR2, FYB1, FYN, G6PD, GABARAPL2, GALK1, GALK2, GANAB, GAPDH, GAPVD1, GARS1, GART, GAS2L1, GATD3, GBE1, GC, GCA, GCSAML, GDI1, GDI2, GET3, GGCT, GGH, GIT1, GK, GLIPR2, GLO1, GLOD4, GLRX3, GLS, GLUD1, GMFG, GMPPA, GMPPB, GMPR, GNA13, GNAI2, GNAQ, GNAZ, GNB1, GNB2, GNB4, GNG11, GOLGA3, GOLGA6B, GOLIM4, GOPC, GORASP2, GOSR1, GOT1, GOT2, GP1BA, GP1BB, GP5, GP6, GP9, GPD2, GPI, GPLD1, GPX1, GPX3, GPX4, GRAP2, GRB2, GRHL3, GRIPAP1, GRK2, GRN, GSDMD, GSN, GSPT1, GSR, GSS, GSTK1, GSTM1, GSTM2, GSTO1, GSTP1, GTPBP2, GUCY1A1, GUK1, GYPC, HABP2, HACL2, HADHA, HADHB, HAGH, HARS1, HBA1, HBB, HBD, HBG1, HCLS1, HDAC6, HECTD3, HEXIM2, HGD, HGS, HIBCH, HIKESHI, HINT1, HINT2, HK1, HLA-A, HLA-B, HLA-E, HLF, HMGA1, HMGCL, HNRNPK, HOOK3, HP, HPCAL1, HPR, HPRT1, HPSE, HPX, HRG, HRNR, HSD17B10, HSD17B11, HSD17B12, HSD17B4, HSP90AA1, HSP90AB1, HSP90B1, HSPA1A, HSPA4, HSPA5, HSPA8, HSPA9, HSPB1, HSPD1, HSPE1, HSPH1, HUWE1, HYOU1, HYPK, IAH1, ICAM2, IDE, IDH1, IDH2, IDH3A, IFI35, IGFBP7, IGL, IKBKB, IKBKG, ILK, IMMT, IMPA1, IMPDH2, INF2, INPP4B, INPP5B, INPP5D, IPO5, IPO7, IQGAP2, IRAG1, IRAG2, IRAK4, ISOC1, IST1, ITGA2, ITGA2B, ITGA5, ITGA6, ITGB1, ITGB3, ITGB5, ITIH1, ITIH2, ITIH3, ITIH4, ITPA, ITPKB, ITPR1, ITPR2, ITSN2, IVD, IVL, JAM3, JCHAIN, JPT2, JUP, KALRN, KAT6A, KBTBD6, KGD4, KIAA0513, KIDINS220, KIF21B, KIF2A, KIF5A, KIF5B, KIFC3, KLC1, KLK11, KLKB1, KMT2A, KMT2C, KNG1, KPNA6, KPNB1, KPRP, KRT1, KRT10, KRT13, KRT14, KRT16, KRT17, KRT2, KRT3, KRT4, KRT5, KRT6A, KRT6C, KRT74, KRT77, KRT78, KRT9, KRTDAP, KTN1, LAMA3, LAMP1, LAMTOR1, LAMTOR2, LANCL1, LANCL2, LAP3, LASP1, LAT, LBP, LCAT, LCP2, LDHA, LDHB, LECT2, LETM1, LGALS1, LGALSL, LIMA1, LIMD1, LIMS1, LMAN1, LMAN2, LMNA, LNPK, LPA, LPGAT1, LPP, LRBA, LRRC47, LRRC59, LRRC8D, LRRFIP1, LRRFIP2, LRTM3, LSM14A, LTBP1, LTF, LUM, LXN, LY6G6F, LY75, LYN, LYPLA1, LYPLAL1, LYST, LYZ, M6PR, MACF1, MAGED2, MAN2C1, MANF, MAOB, MAP1A, MAP2K2, MAP2K3, MAP2K4, MAP3K5, MAP4, MAP9, MAPK1, MAPK14, MAPKAPK2, MAPRE1, MAPRE2, MARCKS, MARVELD1, MASP1, MASP2, MAVS, MBLAC2, MBNL2, MBP, MCU, MDGA1, MDH1, MDH2, ME1, ME2, MESD, METAP1, METAP2, MFF, MFN2, MFSD2B, MFSD6, MGLL, MGP, MICAL1, MICU1, MIF, MINDY1, MINDY2, MINK1, MLEC, MME, MMRN1, MMRN2, MOB1B, MOB4, MPIG6B, MPP1, MPRIP, MPST, MRPL12, MRPL18, MSH5, MSN, MT-CO2, MT-CO3, MTAP, MTCH1, MTCH2, MTDH, MTHFD1, MTHFS, MTM1, MTMR12, MTOR, MTPN, MTSS1, MVP, MYCBP2, MYCT1, MYDGF, MYH10, MYH9, MYL12B, MYL6, MYL9, MYLK, MYO18A, MYO1C, MYO1G, MYO5A, MYO5B, NAA16, NACA, NAE1, NAP1L1, NAP1L4, NAPA, NAPG, NAPRT, NARS1, NBEAL2, NCK2, NCKAP1, NCKAP1L, NCKIPSD, NDUFA10, NDUFA3, NDUFA7, NDUFA8, NDUFAF5, NDUFB10, NDUFB11, NDUFB3, NDUFB5, NDUFB9, NDUFC2, NDUFS1, NDUFS3, NDUFS6, NDUFV1, NDUFV2, NDUFV3, NEDD8, NEK9, NENF, NEXN, NFIB, NHERF1, NHLRC2, NID1, NIPSNAP2, NIPSNAP3A, NIT1, NIT2, NLRX1, NME1, NME2, NNT, NONO, NPEPPS, NPHP1, NPLOC4, NRAS, NRBP1, NRGN, NSDHL, NSF, NSFL1C, NT5C3A, NUCB2, NUDC, NUDT17, NUDT3, NUDT5, NUMB, NUTF2, NYNRIN, OBSCN, OCIAD1, OGDH, OGFRL1, OIT3, OLA1, OPA1, OR4C6, ORM1, ORM2, OSBP, OSBPL9, OSTF1, OTUB1, OXCT1, OXR1, P2RX1, P4HB, PA2G4, PABPC1, PACC1, PACS1, PACSIN2, PAFAH1B1, PAFAH1B2, PAICS, PAK2, PANK4, PAPSS1, PARD3, PARK7, PARVB, PCBP1, PCBP2, PCDH17, PCLO, PCMT1, PCSK6, PCYOX1, PCYOX1L, PDAP1, PDCD10, PDCD6IP, PDE3A, PDE5A, PDGFA, PDGFB, PDHA1, PDHB, PDIA3, PDIA4, PDIA5, PDIA6, PDK1, PDLIM1, PDLIM5, PDLIM7, PDXDC1, PDZD8, PEAR1, PEBP1, PECAM1, PEPD, PEX11B, PEX14, PF4, PF4V1, PFAS, PFDN1, PFDN2, PFDN5, PFDN6, PFKL, PFKP, PFN1, PFN3, PGAM1, PGAM5, PGD, PGK1, PGLS, PGLYRP2, PGM1, PGM2, PGRMC1, PGRMC2, PHB1, PHB2, PICALM, PIGW, PIK3CB, PIK3CG, PIN1, PIN4, PIP4K2A, PIP4K2B, PIP4P2, PITHD1, PITPNB, PKHD1L1, PKM, PLA2G4A, PLAA, PLAU, PLCB2, PLCB3, PLCG2, PLEC, PLEK, PLEKHA1, PLEKHF2, PLEKHO1, PLEKHO2, PLG, PLGRKT, PLIN3, PLP2, PLPBP, PLS3, PLTP, PLXDC2, PLXNA4, PMPCB, PMVK, PNKD, PNP, PNPLA6, PON1, PON3, PPA2, PPBP, PPCS, PPIA, PPIB, PPID, PPIF, PPM1A, PPM1B, PPM1F, PPP1CA, PPP1CB, PPP1R12A, PPP1R14A, PPP1R3E, PPP1R7, PPP1R9B, PPP2CB, PPP2R1A, PPP2R2A, PPP2R5A, PPP3CA, PPP3CB, PPP3CC, PPP6C, PPP6R3, PRDX1, PRDX2, PRDX3, PRDX4, PRDX5, PRDX6, PREP, PRG4, PRKAA1, PRKACB, PRKAG1, PRKAR1A, PRKAR2A, PRKAR2B, PRKCA, PRKCB, PRKCD, PRKCQ, PRKCSH, PRKG1, PRNP, PROC, PROS1, PROSER2, PRPS2, PRRC1, PRRC2C, PRSS1, PRSS56, PRUNE1, PSAP, PSMA1, PSMA2, PSMA3, PSMA4, PSMA5, PSMA6, PSMA7, PSMB1, PSMB2, PSMB3, PSMB4, PSMB6, PSMB7, PSMB8, PSMB9, PSMC1, PSMC2, PSMC3, PSMC4, PSMC5, PSMC6, PSMD1, PSMD10, PSMD11, PSMD12, PSMD13, PSMD2, PSMD4, PSMD6, PSMD7, PSMD9, PSME1, PSME2, PSTPIP2, PTBP1, PTGES3, PTGS1, PTK2, PTP4A2, PTPA, PTPN1, PTPN11, PTPN12, PTPN13, PTPN18, PTPN6, PTPRA, PTPRJ, PTRHD1, PTTG1IP, PURB, PXK, PYGB, PYGL, PYGM, PYM1, PZP, QARS1, QSOX1, RAB10, RAB11B, RAB11FIP3, RAB13, RAB14, RAB18, RAB1A, RAB1B, RAB21, RAB27B, RAB2A, RAB2B, RAB30, RAB32, RAB33A, RAB35, RAB38, RAB3C, RAB3GAP1, RAB3GAP2, RAB4A, RAB4B, RAB5A, RAB5B, RAB5C, RAB6A, RAB6B, RAB7A, RAB8A, RAB8B, RABGAP1, RABL6, RAC1, RAC2, RAD23B, RAI14, RALB, RAN, RANBP1, RAP1A, RAP1B, RAP1GAP2, RAP1GDS1, RAP2B, RARRES2, RARS1, RASA1, RASA3, RASGRP2, RBCK1, RBP4, RDH11, RDX, REEP5, RELN, RENBP, RER1, REXO2, RGCC, RGS10, RGS18, RGS6, RHBDF2, RHEB, RHOA, RHOC, RHOF, RHOG, RIPOR3, RNASE2, RNASE7, RNF213, RNH1, ROCK1, ROCK2, RP2, RPN1, RPS12, RPS6KA3, RPS6KB2, RPSA, RRAS, RRBP1, RSU1, RTCB, RTN1, RTN2, RTN3, RTN4, RUFY1, RUVBL1, S100A4, S100A6, S100A8, S100A9, SAA4, SACM1L, SACS, SAMD14, SAR1A, SAR1B, SARS1, SBSN, SCAMP1, SCAMP2, SCAMP3, SCARF1, SCCPDH, SCFD1, SCLT1, SCPEP1, SCRN1, SCYL2, SDF2L1, SDHA, SDHB, SEC14L5, SEC16A, SEC22B, SEC23A, SEC23IP, SEC31A, SEC61B, SEC62, SELENOP, SELP, SEPTIN11, SEPTIN2, SEPTIN5, SEPTIN6, SEPTIN7, SEPTIN9, SERPINA1, SERPINA10, SERPINA3, SERPINA4, SERPINA5, SERPINA6, SERPINA7, SERPINB1, SERPINB3, SERPINB6, SERPINB9, SERPINC1, SERPIND1, SERPINE1, SERPINE2, SERPINF1, SERPINF2, SERPING1, SF3B1, SFXN1, SFXN3, SGTA, SH3BGRL, SH3BGRL2, SH3BGRL3, SH3GL1, SH3GLB1, SH3GLB2, SH3KBP1, SH3PXD2A, SH3RF2, SHARPIN, SHMT2, SHROOM3, SIPA1, SIRT2, SKAP2, SLA2, SLAIN2, SLC16A3, SLC25A1, SLC25A11, SLC25A15, SLC25A20, SLC25A24, SLC25A3, SLC25A5, SLC25A6, SLC27A4, SLC2A1, SLC2A3, SLC35A4, SLC39A7, SLC3A2, SLC43A3, SLC44A1, SLC44A2, SLC4A1, SLC6A6, SLC9A9, SLFN14, SLK, SLMAP, SLPI, SMS, SMTN, SNAP23, SNAP29, SNCA, SND1, SNTB1, SNX12, SNX2, SNX3, SNX9, SOD1, SOD2, SORBS1, SOS1, SPARC, SPCS2, SPCS3, SPECC1, SPP1, SPP2, SPRR2A, SPRYD7, SPTA1, SPTAN1, SPTB, SPTBN1, SPTLC1, SQOR, SQSTM1, SRC, SRGN, SRI, SSBP1, SSR4, ST13, ST3GAL6, ST6GAL1, STAMBP, STAT3, STAT5B, STAT6, STEAP3, STIM1, STIP1, STK10, STK24, STK26, STK38, STK39, STK4, STMN1, STOM, STOML2, STRAP, STRN4, STT3A, STT3B, STUB1, STX11, STX12, STX4, STX7, STXBP2, STXBP3, STXBP5, SUCLA2, SUGT1, SULT1A1, SULT1A3, SUMO2, SURF4, SURF6, SUSD1, SVEP1, SVIL, SYAP1, SYK, SYNCRIP, SYNE1, SYNE2, SYTL4, TACC1, TACC2, TAGLN2, TALDO1, TANGO2, TAOK1, TAOK3, TAP1, TAP2, TAPBP, TARS1, TBC1D10B, TBC1D13, TBC1D15, TBC1D23, TBC1D5, TBC1D9B, TBCA, TBCB, TBCD, TBXA2R, TBXAS1, TC2N, TCEAL1, TCP1, TDRP, TESC, TEX2, TEX264, TF, TFAM, TFG, TFPI2, TGFB1, TGFB1I1, TGM1, TGOLN2, THAP2, THBS1, THEM6, TIMCC, TIMM10B, TIMP3, TIPRL, TJP2, TKFC, TKT, TLN1, TLN2, TM9SF2, TM9SF3, TMA7, TMBIM1, TMC1, TMED1, TMED10, TMED2, TMED4, TMED5, TMED7, TMED8, TMED9, TMEM102, TMEM165, TMEM201, TMEM263, TMEM40, TMEM43, TMEM63A, TMEM87B, TMOD1, TMOD3, TMSB4X, TMT1A, TMX1, TMX3, TMX4, TNIK, TNPO1, TNS1, TOLLIP, TOM1L2, TOMM70, TOR1AIP2, TOR4A, TPD52L2, TPI1, TPM1, TPM2, TPM3, TPM4, TPP1, TPP2, TPST2, TPT1, TRAF2, TRAF6, TRAFD1, TRAK1, TRANK1, TREML1, TRIM25, TRIM4, TRIM5, TRIM58, TRIP10, TRNT1, TRPC6, TSC22D3, TSC22D4, TSG101, TSLIG3A, TSN, TSNAX, TSPAN14, TSPAN2, TSPAN32, TSPAN33, TSPAN9, TSPO, TSSK1B, TST, TTC27, TTN, TTR, TUBA1B, TUBA1C, TUBA4A, TUBA8, TUBB, TUBB1, TUBB4B, TUBG1, TUFM, TUT4, TUT7, TWF2, TXN, TXNDC17, TXNDC5, TXNL1, TXNRD1, TYMP, UACA, UBA1, UBA52, UBA7, UBAP1, UBAP2L, UBASH3B, UBE2D3, UBE2F, UBE2J1, UBE2K, UBE2L3, UBE2M, UBE2N, UBE2O, UBE2V1, UBE4B, UBR4, UBXN1, UBXN4, UBXN6, UCHL3, UFD1, UFL1, UFM1, UGGT1, UGP2, UNC13D, UNC45A, UQCRB, UQCRC1, UQCRC2, UQCRH, UROD, USE1, USO1, USP14, USP15, USP19, USP4, USP47, USP5, USP8, USP9Y, UTRN, VAMP3, VAMP7, VAMP8, VAPA, VAPB, VARS1, VASN, VASP, VAT1, VAV1, VCL, VCP, VDAC1, VDAC2, VDAC3, VIL1, VIM, VIPAS39, VKORC1, VMA21, VMO1, VNN1, VPS13A, VPS13C, VPS25, VPS26B, VPS28, VPS29, VPS35, VPS37A, VPS45, VPS4B, VSIR, VTA1, VTI1B, VTN, VWA5A, VWF, WARS1, WAS, WASF2, WASF3, WBP2, WDFY1, WDR1, WDR13, WDR44, WDR87, WIPF1, XPNPEP1, XPO1, XPO4, XPO7, YARS1, YES1, YWHAB, YWHAE, YWHAG, YWHAH, YWHAQ, YWHAZ, ZC3HAV1, ZCCHC7, ZGRF1, ZMPSTE24, ZNF185, ZNF268, ZNF518A, ZNF622, ZYX

Column: elife-87369-supp3.xlsx-Proteins-Unnamed_1
Genes (2080): A1BG, A2M, A2ML1, ABCA1, ABCB6, ABCC4, ABCC5, ACAD9, ACADVL, ACAN, ACAT1, ACAT2, ACE, ACHE, ACLY, ACO1, ACO2, ACP3, ACSL4, ACTBL2, ACTG1, ACTG2, ACTN1, ACTN2, ACTN4, ACTR1A, ACTR2, ACTR3, ADAM10, ADAMTS12, ADAMTS5, ADAMTSL2, ADAMTSL4, ADARB1, ADD1, ADD2, ADD3, ADH1B, ADH4, ADH5, ADH7, ADIPOQ, ADSL, ADSS1, AFM, AGER, AGFG1, AGR3, AGRN, AGT, AHCY, AHNAK, AHNAK2, AHSG, AHSP, AIF1, AIF1L, AK1, AKAP8, AKAP9, AKR7A2, ALAD, ALB, ALDH16A1, ALDH1A1, ALDH1A3, ALDH1L1, ALDH3A1, ALDH3A2, ALDH7A1, ALDH9A1, ALDOA, ALDOB, ALDOC, ALMS1, ALOX12B, ALPK2, ALPL, ALPP, ALYREF, AMBP, AMN1, ANG, ANGPTL3, ANGPTL4, ANGPTL6, ANK1, ANK3, ANKAR, ANKFN1, ANKFY1, ANKRD11, ANKRD26, ANKRD28, ANKRD36C, ANO6, ANPEP, ANTXR2, ANXA1, ANXA11, ANXA2, ANXA3, ANXA4, ANXA6, ANXA7, AP1G1, AP2A1, AP2B1, AP2M1, AP3B1, APCS, APEH, API5, APMAP, APOA1, APOA2, APOA4, APOA5, APOB, APOBEC3H, APOC1, APOC2, APOC3, APOD, APOE, APOF, APOH, APOL1, APOL3, APOM, APP, APRT, AQP1, AQP5, AQP6, AQP8, ARCN1, ARF3, ARF4, ARF5, ARG1, ARGLU1, ARHGAP18, ARHGAP21, ARHGAP24, ARHGDIA, ARHGDIB, ARHGEF10L, ARHGEF12, ARHGEF2, ARHGEF7, ARHGEF9, ARID4A, ARL6IP5, ARPC1A, ARPC1B, ARPC2, ARPC3, ARPC4, ARPC5, ARRB1, ARRDC1, ASAH1, ASGR2, ASPDH, ASPM, ASPN, ASPRV1, ASS1, ATAD2, ATCAY, ATIC, ATL1, ATL3, ATOH1, ATP13A1, ATP1A1, ATP1B3, ATP2A2, ATP2A3, ATP2B1, ATP2B2, ATP2B4, ATP5F1A, ATP5F1B, ATP5F1C, ATP5F1D, ATP5MG, ATP5PB, ATP5PD, ATP5PO, ATP6AP2, ATP6V0A2, ATP6V1A, ATP6V1B2, ATP6V1H, ATP7A, ATRN, AXL, AZGP1, B2M, B3GNT5, B4GALT1, BACH1, BAIAP2, BAIAP2L1, BANF1, BASP1, BAZ2B, BCAM, BCAP29, BCAP31, BCHE, BCR, BEND3, BIN2, BLMH, BLNK, BLVRB, BMAL1, BMP1, BNC2, BNIP5, BPGM, BPIFA1, BPIFB1, BRIP1, BRK1, BRMS1, BROX, BSDC1, BSG, BSN, BST1, BST2, BTBD2, BTD, BTK, BZW1, C10orf90, C12orf75, C16orf46, C18orf63, C19orf47, C1QA, C1QB, C1QC, C1QTNF4, C1R, C1RL, C1S, C1orf116, C1orf56, C2, C20orf96, C21orf58, C2CD2L, C3, C4BPA, C4BPB, C5, C5AR1, C5orf22, C5orf24, C5orf46, C6, C7, C8A, C8B, C8G, C9, CA1, CA2, CA4, CAB39, CACNA1C, CACNA1F, CADPS2, CAGE1, CALD1, CALML3, CALML5, CALR, CALR3, CAMP, CAND1, CANX, CAP1, CAPG, CAPN1, CAPN5, CAPNS1, CAPSL, CAPZA1, CAPZA2, CAPZB, CARD14, CARD9, CASP14, CAST, CAT, CATSPERD, CBX6, CC2D2B, CCDC110, CCDC13, CCDC138, CCDC150, CCDC175, CCDC71L, CCDC81, CCL27, CCL5, CCPG1, CCRL2, CCT2, CCT3, CCT4, CCT5, CCT6A, CCT7, CCT8, CD101, CD14, CD151, CD177, CD2, CD209, CD27, CD2AP, CD300A, CD34, CD36, CD37, CD38, CD40, CD44, CD46, CD47, CD53, CD55, CD58, CD59, CD5L, CD63, CD82, CD8A, CD9, CD99, CD99L2, CDC16, CDC37, CDC42, CDC42BPA, CDC42BPB, CDH1, CDH11, CDH13, CDH5, CDHR2, CDS2, CDSN, CEACAM5, CEACAM6, CEACAM8, CENPE, CEP120, CEP290, CETP, CFAP20DC, CFB, CFD, CFH, CFHR1, CFHR2, CFHR3, CFHR4, CFHR5, CFI, CFL1, CFP, CHD1, CHD4, CHGA, CHIA, CHMP1A, CHMP1B, CHMP2B, CHMP4A, CHMP4B, CHMP4C, CHMP6, CHRDL1, CHST9, CIB1, CILK1, CISD2, CKAP4, CKM, CKMT2, CLC, CLCA1, CLDN18, CLDN5, CLEC1B, CLEC3B, CLIC1, CLIC4, CLINT1, CLNS1A, CLPS, CLTA, CLTB, CLTC, CLU, CMTM5, CMTM6, CNDP1, CNN2, CNP, CNST, CNTN4, COG5, COL12A1, COL18A1, COL1A1, COL1A2, COL6A1, COL6A3, COLEC10, COLEC11, COMP, COPB2, COPG1, COPS2, COPS3, COPS4, COPS5, COPS6, COPS7B, CORO1A, CORO1B, CORO1C, COTL1, COX4I1, COX5A, COX7A2, COX7C, CP, CPA1, CPA4, CPB2, CPE, CPED1, CPLANE1, CPLX3, CPM, CPN1, CPN2, CPNE1, CPNE3, CPOX, CPS1, CPT1A, CRABP2, CRB2, CREG1, CRIP1, CRIP2, CRISP3, CRNN, CROCC, CRP, CRTAC1, CRYBG3, CRYZ, CS, CSNK1A1, CSNK1G3, CSRP1, CST3, CST6, CSTA, CSTB, CTNNA1, CTSA, CTSB, CTSC, CTSD, CTSF, CTSG, CTSH, CTTN, CUL3, CUL4B, CXCL12, CXCR1, CXCR2, CYB5B, CYB5R3, CYBB, CYBRD1, CYFIP1, CYLC2, CYP2B6, CYRIB, CYTH2, DAAM1, DBN1, DBNL, DBT, DCD, DCN, DCTN1, DCTN2, DCTN3, DCXR, DDAH2, DDB1, DDHD2, DDI2, DDN, DDOST, DDX3X, DDX5, DECR1, DEFA3, DEFA4, DENND4A, DENND5B, DERA, DESI1, DHX38, DHX9, DIAPH1, DIDO1, DIP2B, DKC1, DLC1, DLD, DLGAP1, DLGAP4, DLST, DMBT1, DMD, DMKN, DNAH14, DNAH3, DNAH5, DNAH8, DNAH9, DNAI1, DNAI3, DNAJA1, DNAJA2, DNAJB1, DNAJB11, DNAJB9, DNAJC1, DNAJC10, DNAJC12, DNAJC3, DNAJC5, DNAJC9, DNASE2, DNM1, DNM1L, DNM2, DNMT1, DNPEP, DOCK5, DOCK9, DOK2, DPP4, DRAP1, DRC2, DSC1, DSC2, DSC3, DSG1, DSG2, DSG3, DSN1, DSP, DSTN, DYNAP, DYNC1H1, DYNLL1, DYSF, EAPP, EARS2, ECE1, ECH1, ECM1, EDEM3, EEF1A1, EEF1B2, EEF1D, EEF1G, EEF2, EFEMP1, EFR3A, EHBP1L1, EHD1, EHD3, EHD4, EIF2S2, EIF3H, EIF4A1, EIF4EBP3, EIF4H, EIF5A2, ELAC2, EMB, EMC4, EMCN, EMD, EMILIN1, ENDOD1, ENG, ENO1, ENO2, ENO3, ENOX2, ENPEP, ENPP7, EP400, EPB41, EPB41L2, EPB41L3, EPB41L4B, EPB42, EPS8, EPS8L1, EPS8L2, EPS8L3, ERAP1, ERH, ERLIN1, ERMAP, ERMN, ERP44, ERVW-1, ESAM, ESD, ESYT1, ETFA, ETFB, EVPL, EXPH5, EZR, F10, F11, F11R, F12, F13A1, F13B, F2, F5, F7, F8, F9, FABP1, FABP4, FABP5, FAH, FAM114A2, FAM167B, FAM171A1, FAM81A, FARP1, FAS, FASN, FAT2, FBF1, FBL, FBLN1, FBLN5, FBXL17, FBXO7, FCAR, FCER1G, FCGBP, FCGR3A, FCHSD1, FCN1, FCN2, FCN3, FCRL3, FDPS, FECH, FERMT1, FERMT3, FETUB, FGA, FGB, FGG, FGL1, FGR, FH, FHL1, FHOD1, FILIP1, FIS1, FKBP4, FKBPL, FLG, FLG2, FLII, FLNA, FLNB, FLNC, FLOT1, FLOT2, FMNL1, FN1, FN3K, FOLH1, FOLR1, FOLR2, FOXRED1, FRAS1, FREM3, FRMD4B, FRYL, FSCN1, FSIP2, FTH1, FTL, G6PD, GABARAPL2, GAL, GANAB, GAPDH, GAPVD1, GAS7, GBA1, GBP5, GC, GCLC, GCSAML, GDA, GDF10, GDF15, GDI2, GFUS, GGA2, GGCT, GGH, GGTA1, GHRL, GIP, GLIPR2, GLOD4, GLTP, GLTPD2, GLUL, GM2A, GMPR, GNA13, GNAI2, GNAI3, GNAQ, GNAS, GNAZ, GNB1, GNB2, GNB4, GNG10, GNG11, GNG12, GNG2, GNG5, GNPTG, GOLGA3, GOT1, GOT1L1, GP1BA, GP2, GP5, GP9, GPD1, GPD2, GPI, GPLD1, GPNMB, GPR108, GPRC5A, GPRC5C, GPRC6A, GPRIN1, GPS1, GPSM3, GPX1, GPX3, GRAMD1C, GRB2, GRID2, GRK6, GRN, GSDMA, GSN, GSPT1, GSR, GSS, GSTM4, GSTO1, GSTP1, GTF3A, GTF3C1, GTF3C3, GTPBP2, GYPA, GYPC, H1-0, H1-2, H1-5, H2AC25, H2BC3, H6PD, HABP2, HADH, HADHA, HADHB, HAGH, HAL, HAUS6, HBB, HBD, HBE1, HBG1, HBG2, HCK, HCLS1, HEATR5A, HECA, HECTD4, HEG1, HES5, HEXB, HGFAC, HGS, HIBADH, HINT1, HK1, HK3, HLA-A, HLA-B, HLA-C, HLA-DRA, HLA-DRB1, HLA-DRB5, HLCS, HLF, HMCN2, HMGA1, HMGCL, HMGCS1, HMGCS2, HMGXB4, HMOX1, HNRNPA1, HNRNPA2B1, HNRNPD, HNRNPH1, HNRNPK, HNRNPL, HNRNPM, HNRNPR, HNRNPU, HNRNPUL2, HP, HPR, HPS3, HPSE, HPX, HRG, HRNR, HSD17B12, HSD17B4, HSP90AA1, HSP90AB1, HSP90B1, HSPA1L, HSPA4, HSPA5, HSPA8, HSPA9, HSPB1, HSPD1, HSPE1, HSPG2, HTATSF1, HTR3C, HTRA1, HTRA2, HYOU1, IARS1, ICAM1, ICAM2, ICAM3, IDE, IDH1, IDH2, IFITM3, IGF2, IGFALS, IGFBP2, IGFBP3, IGFBP5, IGFBP6, IGFBP7, IGFN1, IGLL1, IL1RAP, IL1RN, IL21, IL36G, IL36RN, IL37, ILK, IMMT, IMPA2, IMPDH2, INCA1, INCENP, INF2, ING2, INHBB, INHBC, INHBE, INPP1, INPP5A, INPP5D, IPO4, IPO5, IQGAP1, IQGAP2, IRAG1, IST1, ITGA1, ITGA2, ITGA2B, ITGA3, ITGA6, ITGAL, ITGAM, ITGAX, ITGB1, ITGB2, ITGB3, ITIH1, ITIH2, ITIH3, ITIH4, ITIH6, ITLN1, ITPKB, ITPR1, ITPR2, ITPRID1, IVL, IZUMO4, JAKMIP2, JAM3, JPH4, JUP, KALRN, KAT6B, KBTBD11, KCNB1, KCNG1, KDM4C, KDM5A, KEL, KIAA0319, KIAA0753, KIAA0825, KIAA1217, KIAA1671, KIAA1958, KIDINS220, KIF13B, KIF15, KIF16B, KIF1C, KIF5A, KLHL1, KLK10, KLK11, KLK14, KLK4, KLK5, KLK6, KLK7, KLKB1, KNG1, KPLCE, KPNA4, KPNB1, KPRP, KRAS, KRT1, KRT10, KRT12, KRT13, KRT14, KRT15, KRT16, KRT17, KRT18, KRT19, KRT2, KRT20, KRT23, KRT24, KRT25, KRT27, KRT3, KRT33A, KRT35, KRT36, KRT4, KRT5, KRT6A, KRT6B, KRT7, KRT71, KRT72, KRT74, KRT75, KRT76, KRT77, KRT78, KRT79, KRT8, KRT80, KRT81, KRT82, KRT84, KRT85, KRT9, L1CAM, L1TD1, LACRT, LAMB4, LAMP1, LAMP2, LAMTOR1, LAP3, LASP1, LBP, LCAT, LCE1A, LCE2B, LCE3C, LCN1, LCN2, LCNL1, LCP1, LDHA, LDHB, LDHC, LDLR, LEP, LGALS1, LGALS3, LGALS3BP, LGALS9, LGALSL, LHFPL2, LILRB2, LIMS1, LIPC, LIPG, LMAN1, LMAN2, LMNA, LMNB1, LMX1B, LNX2, LOC102724197, LOC102724971, LOC400499, LOX, LOXL1, LPA, LPGAT1, LPL, LRFN2, LRG1, LRRC59, LRRIQ1, LRRTM2, LRSAM1, LRTM3, LSM10, LSP1, LSR, LST1, LTB4R, LTBP1, LTF, LTN1, LUC7L, LUM, LUZP4, LY6D, LYN, LYVE1, LYZ, M6PR, MACF1, MAGED2, MAN1A1, MAOB, MAP2, MAP2K4, MAP2K7, MAP9, MAPK8IP2, MAPRE1, MAPRE2, MARCHF8, MARCKS, MARCKSL1, MASP1, MASP2, MAST2, MAST4, MB, MBL2, MBLAC2, MCTS1, MCU, MDH1, MDH2, ME1, ME2, MED16, MED30, MEP1A, MERTK, MFGE8, MGAT1, MGP, MGST1, MICAL3, MIF, MINPP1, MKI67, MLEC, MLF1, MLF2, MLNR, MME, MMP19, MMP2, MMP25, MMP3, MMP9, MMRN1, MMRN2, MORC4, MORN1, MOV10L1, MPHOSPH9, MPO, MPP1, MPP4, MRPS25, MS4A1, MSH5, MSL1, MSLN, MSN, MST1, MT1X, MTDH, MTHFD1, MTMR6, MTMR8, MTO1, MUC1, MUC4, MUC5AC, MUC5B, MUC7, MUCL1, MVP, MYBPC3, MYCT1, MYH11, MYH14, MYH15, MYH7, MYH9, MYL2, MYL4, MYL6, MYL9, MYO10, MYO15A, MYO18A, MYO18B, MYO1C, MYO1D, MYO1G, MYO7A, MYO9A, MYO9B, MYT1, N4BP1, NACA, NAGK, NAP1L4, NAPA, NBEAL2, NCALD, NCCRP1, NCKAP1, NCKAP1L, NCKAP5L, NCLN, NDRG1, NDST4, NDUFA12, NDUFA5, NDUFAF5, NDUFS1, NDUFS3, NDUFV3, NEFH, NEFM, NEK11, NELL2, NEXN, NFAM1, NFIB, NFRKB, NFX1, NHERF1, NHERF2, NIBAN1, NID1, NIF3L1, NIN, NISCH, NKIRAS1, NLRC5, NLRP13, NLRP9, NME9, NMRAL1, NNT, NOLC1, NONO, NOS2, NOTCH2, NOTCH3, NOTUM, NPAT, NPEPPS, NPHP3, NPLOC4, NPM1, NPTN, NPY, NR1H3, NRAP, NRCAM, NRGN, NRXN2, NSDHL, NSF, NSFL1C, NT5E, NUCB1, NUCKS1, NUCLEOLIN, NUP107, NXPH3, NYNRIN, OAF, OARD1, OAZ1, OBI1, OBSCN, OCIAD1, OCLN, ODAD2, OGDH, OIT3, OLA1, OLFM1, OLFM4, OPTN, OR2AJ1, OR5B2, OR5M8, ORM1, ORM2, OSBP2, OSTN, OTC, OVCH2, OXCT1, OXSR1, P4HB, PA2G4, PABPC3, PACSIN2, PAICS, PAK3, PAM, PAPLN, PARK7, PARVB, PBXIP1, PCBP1, PCCA, PCCB, PCDH12, PCDHA10, PCDHA6, PCDHGC5, PCK2, PCLO, PCMT1, PCNP, PCNT, PCOLCE, PCOLCE2, PCSK9, PCYOX1, PDCD10, PDCD6IP, PDE4D, PDE6C, PDGFC, PDHA1, PDHB, PDIA3, PDIA5, PDIA6, PDLIM1, PDZK1IP1, PEBP1, PECAM1, PEPD, PEX5, PF4, PFKL, PFKP, PFN1, PGD, PGK1, PGLYRP2, PGM1, PGM2, PHB1, PHB2, PHF3, PHGDH, PHLDA1, PHOX2B, PI16, PI3, PIAS4, PIBF1, PIEZO1, PIGR, PIP, PIP4K2A, PIP4K2B, PIP4K2C, PKLR, PKM, PKP1, PKP3, PLA2G12B, PLA2G2A, PLA2G7, PLCB4, PLD3, PLEC, PLEK, PLEKHG4B, PLEKHO2, PLEKHS1, PLG, PLIN3, PLIN4, PLP2, PLS3, PLSCR1, PLSCR4, PLTP, PLVAP, PLXDC2, PLXNB2, PMEPA1, PMFBP1, PNMA1, PNP, PNPLA7, PNPLA8, PODXL, POF1B, POLK, POLQ, POLR1B, POLR2A, PON1, PON3, POR, POSTN, PPARGC1A, PPBP, PPFIA2, PPIA, PPIB, PPIF, PPL, PPP1CA, PPP1R18, PPP1R42, PPP2R1A, PPP2R5C, PPP6C, PRAP1, PRB2, PRCC, PRDX1, PRDX2, PRDX3, PRDX5, PRDX6, PREX2, PRG4, PRKACA, PRKAR1A, PRKAR2A, PRKCB, PRKCSH, PRKDC, PRKX, PRMT5, PRMT8, PROC, PROM1, PROS1, PROZ, PRPS1, PRPSAP2, PRRC1, PRRC2B, PRSS1, PRSS23, PRSS3, PRSS56, PRSS8, PSAP, PSAPL1, PSCA, PSG1, PSMA1, PSMA2, PSMA3, PSMA4, PSMA5, PSMA6, PSMA7, PSMB1, PSMB2, PSMB3, PSMB4, PSMB5, PSMB6, PSMB7, PSMB8, PSMB9, PSMC1, PSMC2, PSMC3, PSMC4, PSMC5, PSMC6, PSMD1, PSMD11, PSMD12, PSMD13, PSMD14, PSMD2, PSMD3, PSMD6, PSMD7, PSMD8, PSMD9, PSME1, PSME2, PSTPIP2, PTGDS, PTGS1, PTPN23, PTPN3, PTPN4, PTPN6, PTPRB, PTPRC, PTPRJ, PURA, PXN, PYGL, PZP, QSOX1, RAB10, RAB11A, RAB11FIP5, RAB14, RAB17, RAB18, RAB1A, RAB1B, RAB25, RAB27A, RAB27B, RAB31, RAB32, RAB35, RAB5A, RAB5B, RAB5C, RAB6A, RAB7A, RAB8A, RAB8B, RABGEF1, RAC1, RAC2, RAD18, RAD23A, RALA, RALB, RALBP1, RALYL, RAN, RANBP1, RANBP2, RANBP3, RAP1A, RAP1B, RAP2B, RARRES2, RASA3, RASGEF1C, RASGRP2, RBBP6, RBM11, RBM6, RBMS1, RBMS2, RBP4, RDH11, RDX, REEP5, REG3A, RELN, RET, RETN, REV3L, RFTN1, RFX3, RGS10, RGS19, RHAG, RHOA, RHOF, RHOG, RNASE11, RNASE4, RNASE7, RNF123, RNF213, RNF31, RNF40, RNH1, ROCK1, ROCK2, ROGDI, RP2, RPL10, RPL11, RPL12, RPL13, RPL14, RPL15, RPL17, RPL18, RPL18A, RPL22, RPL23, RPL24, RPL26, RPL27A, RPL3, RPL30, RPL31, RPL32, RPL34, RPL37A, RPL4, RPL6, RPL7A, RPL8, RPLP0, RPLP2, RPN1, RPN2, RPS10, RPS11, RPS12, RPS14, RPS18, RPS19, RPS2, RPS20, RPS23, RPS3, RPS3A, RPS4X, RPS5, RPS6, RPS8, RPS9, RPSA, RRAGD, RRAS, RRBP1, RSU1, RTN1, RTN4, RUFY2, RUNX1T1, RUVBL1, RUVBL2, RYR3, S100A10, S100A11, S100A12, S100A13, S100A14, S100A16, S100A2, S100A4, S100A6, S100A7, S100A8, S100A9, S100P, SAA1, SAA2, SAA4, SACK1G, SACM1L, SAMD9L, SAR1A, SBF2, SBSN, SCAMP2, SCGB1D1, SCGB1D2, SCGB2A2, SCGB3A1, SCIN, SCLT1, SCMH1, SCN11A, SCP2, SCUBE2, SDHA, SDR9C7, SEC16A, SEC22B, SEC61A1, SEC61B, SEC62, SELENBP1, SELL, SELP, SELPLG, SEMA4A, SEMA7A, SEMG1, SEMG2, SEPTIN7, SERBP1, SERPINA1, SERPINA10, SERPINA12, SERPINA3, SERPINA4, SERPINA5, SERPINA6, SERPINA7, SERPINB1, SERPINB12, SERPINB2, SERPINB3, SERPINB4, SERPINB5, SERPINB8, SERPINC1, SERPIND1, SERPINE1, SERPINF1, SERPINF2, SERPING1, SERPINI1, SET, SF3B1, SFN, SFTPA1, SH3BGRL, SH3BGRL3, SH3BP4, SH3GLB1, SH3KBP1, SH3RF2, SHANK1, SHANK2, SHBG, SHMT2, SHPRH, SHROOM1, SHROOM3, SIGLEC14, SIGLEC16, SIGLEC5, SIRPB1, SKAP2, SKP1, SLC14A1, SLC16A3, SLC16A7, SLC25A18, SLC25A20, SLC25A29, SLC25A3, SLC25A5, SLC25A6, SLC29A1, SLC2A1, SLC2A3, SLC39A7, SLC3A2, SLC40A1, SLC43A2, SLC43A3, SLC44A1, SLC44A2, SLC44A4, SLC4A1, SLC9A9, SLK, SLMAP, SLPI, SLX4, SMC1B, SMIM1, SMOC1, SMPD3, SNAP23, SNAP29, SNCA, SOD1, SOD2, SORD, SORT1, SOWAHC, SPAG1, SPARCL1, SPEN, SPINK5, SPMAP2L, SPP2, SPRN, SPRR1B, SPRR2A, SPRR2D, SPRR2F, SPRR3, SPRR4, SPRR5, SPTA1, SPTAN1, SPTB, SPTBN1, SPTBN2, SPTBN4, SRGN, SRI, SRPRB, SRRM1, SRSF3, SSBP1, SSH2, SSR4, ST13, ST3GAL1, ST6GAL1, STAB1, STAB2, STAM, STARD9, STAT2, STAT3, STAT5B, STEAP3, STEAP4, STIL, STIM1, STIP1, STK10, STK24, STK31, STMN2, STOM, STRAP, STT3B, STX11, STX3, STX4, STX7, STXBP1, STXBP2, STXBP3, STYX, SUB1, SULT2B1, SURF1, SVEP1, SVIP, SYCE1, SYCP2, SYK, SYNE1, SYNE2, SYPL1, SYTL4, TAC3, TACC2, TAGLN2, TAGLN3, TALDO1, TAP2, TBATA, TBC1D10B, TBC1D25, TBC1D8B, TBCA, TBCEL, TBXAS1, TCEA2, TCF20, TCN2, TCP1, TEC, TECR, TECTA, TENM2, TENT2, TEX14, TF, TFF3, TFG, TFIP11, TFRC, TGFB1, TGFBI, TGFBR1, TGFBR3, TGIF2LX, TGM1, TGM2, TGM3, TGM5, TGM7, THBS1, THBS4, THYN1, TIGD4, TIMD4, TIMP2, TJP2, TKT, TLN1, TLN2, TLR10, TM7SF2, TMBIM1, TMC5, TMED10, TMED2, TMED9, TMEM120A, TMEM200B, TMEM201, TMEM212, TMEM63A, TMEM63C, TMF1, TMOD1, TMOD3, TMPRSS11E, TMPRSS7, TMSB4X, TMX1, TNFAIP8, TNFRSF1A, TNNT3, TNRC6A, TOLLIP, TOMM34, TOP1MT, TOR4A, TPD52, TPD52L2, TPI1, TPM1, TPM2, TPM3, TPM4, TPP1, TPP2, TRA2A, TRAF3IP2, TRDMT1, TREM1, TREML1, TREX2, TRIM17, TRIM28, TRIM29, TRIM3, TRIM40, TRIM46, TRMT13, TRMU, TRPM7, TSC22D3, TSG101, TSKU, TSN, TSPAN14, TSPAN8, TSR1, TSSK3, TTC24, TTC7A, TTLL5, TTN, TTR, TUBA1A, TUBB, TUBB1, TUBB4B, TUBB6, TUFM, TUFT1, TULP1, TWF2, TXN, TXNDC5, TYK2, TYRO3, UBA1, UBA5, UBA52, UBAC1, UBE2I, UBE2NL, UBE2O, UBR4, UBTD1, UCN, UGGT1, UGP2, UMOD, UNC13D, UNC45A, UPF2, UQCRC1, UQCRC2, UQCRH, UQCRQ, USO1, USP10, USP12, USP14, USP15, USP16, USP17L17, USP5, USP6NL, USP9X, UXS1, VAMP5, VAMP8, VAPA, VAPB, VASN, VASP, VCAM1, VCAN, VCL, VCP, VDAC1, VDAC2, VDAC3, VILL, VIM, VMO1, VNN1, VPS28, VPS37B, VPS4B, VTN, VWA8, VWF, WASF2, WDR1, WDR31, WDR64, WDR77, WDR87, WEE2, WFDC12, WIPI2, WNK1, WNT16, WNT5A, WWC1, WWC3, XAB2, XK, XPC, XPNPEP1, XPNPEP2, XPO7, XRCC5, YBX1, YES1, YKT6, YWHAB, YWHAE, YWHAG, YWHAH, YWHAQ, YWHAZ, ZC3H12C, ZC3HC1, ZDHHC13, ZG16B, ZIM3, ZMYND11, ZMYND15, ZNF184, ZNF268, ZNF292, ZNF503, ZNF518A, ZNF521, ZNF598, ZNF638, ZNF718, ZNF775, ZNF823, ZWINT, ZYX
